Paper: PMC11523954
Source: Rummagene, which extracts columns of genes from supplementary tables. Genes are given as human symbols even where the study used another organism, and not in the table's order.

Column: 44276_2024_Article_93.nxml-Table_4-Gene_name
Genes (8): BAZ2A COL5A3 LRRN1 PRIM1 RPN1 SRRD TAFA5 VGLL2
